Paper: PMC10907268
Source: Rummagene, which extracts columns of genes from supplementary tables. Genes are given as human symbols even where the study used another organism, and not in the table's order.

Column: pnas.2322582121.sapp.pdf-0-Unnamed_1
Genes (36): ANO5 CNPY2 DOLK EMC3 EMC4 EMC6 HGSNAT MACO1 MMGT1 ORAI1 SLC35G1 STING1 TMEM129 TMEM131 TMEM132A TMEM134 TMEM147 TMEM14A TMEM170A TMEM203 TMEM208 TMEM214 TMEM258 TMEM259 TMEM33 TMEM35A TMEM41B TMEM43 TMEM47 TMEM50B TMEM64 TMEM67 TMEM68 TMEM8B VMA12 VMP1
